Gene lists read by software from the paper's tables and supplementary files (Rummagene). Names were converted to human gene symbols, whatever the organism studied; row order is not kept.

Genes (14): ITGA1, ITGA9, ITGA8, ITGB1, ITGA3, ITGB3, ITGB2, ITGA11, ITGA6, ITGA4, ITGAV, ITGA5, ITGB5, ITGBL1
Column: gb-2007-8-5-215-S1.doc-1-Symbol
Caption: Additional data are available online with this article: Additional data file **1**  Additional data file 1Tables of integrin subunits in mouse, chicken, zebrafish, C. elegans, X. laevis and D. melanogaster  Click here for file

Genes (26): ITGB7, ITGA5, ITGA8, ITGAE, ITGA2, ITGA6, ITGB5, ITGB4, ITGA11, ITGA2B, ITGB6, ITGA4, ITGA9, ITGAV, ITGB1, ITGA3, ITGA1, ITGB2, ITGB8, ITGAX, ITGB3, ITGAL, ITGAD, ITGAM, ITGA7, ITGA10
Column: gb-2007-8-5-215.nxml--Gene_symbol
Caption: mainly extracellular matrix ligands and cell-surface ligands, although some soluble ligands have been identified [**1**]  Human integrin subunitsITGA1ITGA2ITGA2BITGA3ITGA4ITGA5ITGA6ITGA7ITGA8ITGA9ITGA10ITGA11ITGADITGAEITGALITGAMITGAVITGAXITGB1ITGB2ITGB3ITGB4ITGB5ITGB6ITGB7ITGB8

Paper: PMC1929136
